Paper: PMC3279367
Gene lists read by software from the paper's tables and supplementary files (Rummagene). Names were converted to human gene symbols, whatever the organism studied; row order is not kept.

Column: pone.0031433.pdf-1-Human_gene
Genes (12): APP CRYZL1 IFNAR1 CFAP298 DONSON DNAJC28 IFNGR2 GART IFNAR2 SYNJ1 LIG1 MRAP

Column: pone.0031433.pdf-2-Unnamed_3
Genes (10): SMIM11 SLC5A3 ITSN1 ATP5PO RUNX1 CLIC6 KCNE2 MRPS6 KCNE1 RCAN1
